Paper: PMC11216983
Gene lists read by software from the paper's tables and supplementary files (Rummagene). Names were converted to human gene symbols, whatever the organism studied; row order is not kept.

Column: 41375_2024_2297_MOESM1_ESM.docx-1-Gene
Genes (10): BCOR, RUNX1, EZH2, BCORL1, KRAS, STAG2, SF3B1, DNMT3A, TET2, CBL
